Paper: PMC6292650
Source: Rummagene, which extracts columns of genes from supplementary tables. Genes are given as human symbols even where the study used another organism, and not in the table's order.

Column: pgen.1007833.s001.docx-0-Gene
Caption: interpretable than the testing of individual alleles. All genes showed highly significant marginal association (**S1 Table**)  Multi-df association tests at the gene level, constructed by including all non-rare (frequency > 0.5% in our data set) alleles at each gene into a combined (omnibus) analysis.(DOCX)  Click here for additional data file
Genes (7): HLA-DPB1, HLA-B, HLA-DQB1, HLA-DRB1, HLA-A, HLA-DQA1, HLA-C

Column: pgen.1007833.s006.docx-0-Gene
Caption: rather than the effects of individual specific amino acid residues. The results (S1 Text, **S6 Table**)  Amino acid residue positions significantly associated (P<0.000136) with PBC in multi-df forward stepwise regression analysis.(DOCX)  Click here for additional data file
Genes (5): HLA-DRB1, HLA-DQB1, HLA-C, HLA-DPB1, HLA-B

Column: pgen.1007833.s003.docx-0-Gene
Caption: modelled as part of a 9 variable model (with all lead alleles included simultaneously) (**S3 Table**)  Associations of the lead allele from each haplogroup from Table 1 when considered either marginally, or as part of a 9 variable model (with all lead alleles included simultaneously).(DOCX)  Click here for additional data file
Genes (5): HLA-DQA1, HLA-DQB1, HLA-DPB1, HLA-C, HLA-DRB1

Column: pgen.1007833.s002.docx-0-Gene; pgen.1007833.s010.docx-0-Unnamed_1
Caption: investigation of the sensitivity of the results to inclusion or not of these covariates (**S2 Table**)  Comparison of inclusion or not of covariates on the marginal association results obtained using HIBAG from Table 1.(DOCX)  Click here for additional data file
Genes (7): HLA-B, HLA-DQB1, HLA-DPB1, HLA-DRB1, HLA-DPA1, HLA-DQA1, HLA-C

Column: pgen.1007833.s011.docx-0-Unnamed_0; pgen.1007833.s004.docx-0-Gene
Caption: found little compelling support for such models from the data (S2 Text, S10 Table, **S11 Table**)  Comparison of allelic (= multiplicative), dominant, recessive and genotypic models for top associated amino acid substitutions.Entries corresponding to the preferred model (that with the lowest AIC) in each row are shown in bold.(DOCX)  Click here for additional data file
Genes (6): HLA-DQA1, HLA-C, HLA-DRB1, HLA-DQB1, HLA-DPB1, HLA-B
